Source: Rummagene, which extracts columns of genes from supplementary tables. Genes are given as human symbols even where the study used another organism, and not in the table's order.

Genes (10): AURKB, CDK1, CENPF, FOXM1, GAPDH, HOXA1, HOXA11, HOXA7, PLK1, UBE2C
Column: Table_1.docx-1-Gene
Caption: with the primary antibodies diluted in 5% BSA in TBST overnight at 4°C (see **Supplementary Table 1**)  Click here for additional data file

Paper: PMC8350342
